Source: Rummagene, which extracts columns of genes from supplementary tables. Genes are given as human symbols even where the study used another organism, and not in the table's order.

Genes (37): FOS TAB3 CCL5 JUN DUSP8 CXCL6 ATF4 CCL3 IFNE CCL7 IL12A IL17C IFNB1 CCL24 HSPA6 CXCL1 TIAM1 IL6 HSPA8 DUSP1 HSPA1B PRKCD CCL17 IL11 RELB CXCL2 CXCL3 HSPA1A IL17RA TRAF4 FLNC NFKBIA TRAF6 LIF IL15 DUSP5 CXCL8
Column: 41467_2026_76580_MOESM4_ESM.xlsx-Fig_2D-Unnamed_1

Genes (8): CXCL1 IL6 CXCL2 IL15 IL11 IL12A CXCL8 CXCL3
Column: 41467_2026_76580_MOESM4_ESM.xlsx-Fig_2E-Unnamed_1; 41467_2026_76580_MOESM4_ESM.xlsx-Fig_2F-Unnamed_1

Genes (18): ISG15 IFIH1 IFIT3 IFI35 IFI16 IFITM2 IFI44 IFITM3 BST2 IFI6 SAMHD1 IFITM1 GBP1 TRIM25 RSAD1 STAT1 IFIT1 OAS3
Column: 41467_2026_76580_MOESM4_ESM.xlsx-Fig_3C-Unnamed_2

Genes (7): IFITM1 IFIT3 RSAD1 IFIT1 IFI16 IFIH1 STING1
Column: 41467_2026_76580_MOESM4_ESM.xlsx-Fig_3D-Unnamed_2; 41467_2026_76580_MOESM4_ESM.xlsx-Fig_3E-Unnamed_1

Genes (8): NFKB1 TBKBP1 TRAF2 TYK2 IKBKB NFKBIA TRAF3 NFKB2
Column: 41467_2026_76580_MOESM4_ESM.xlsx-Fig_4B-Unnamed_1

Genes (6): HSPA1B HSPA6 HSPA1A JUN DUSP1 DUSP5
Column: 41467_2026_76580_MOESM4_ESM.xlsx-Suppl_Fig_6A-Unnamed_2; 41467_2026_76580_MOESM4_ESM.xlsx-Suppl_Fig_6B-Unnamed_2

Paper: PMC13554265
